Paper: PMC6788635
Gene lists read by software from the paper's tables and supplementary files (Rummagene). Names were converted to human gene symbols, whatever the organism studied; row order is not kept.

Column: v1.xml-Table_1-Antibody_Specificity; v1.xml-Table_2-Antigen_s; v1.xml-Table_3-Tested_Markers
Genes (8): CD19, CD81, CD38, KIT, SDC1, PTPRC, CD27, NCAM1
